Source: Rummagene, which extracts columns of genes from supplementary tables. Genes are given as human symbols even where the study used another organism, and not in the table's order.

Genes (431): A2M ABI3BP ACTA2 ACTN1 ACTN4 ADAM12 ADAMTS1 ADAMTS4 ADD3 ADH1B ADIRF ADRM1 AK6 AKAP12 AKR1C1 ALDH1A1 ANAPC16 ANK3 ANTXR1 AP1S2 APLP2 APOD APOE ARHGAP15 ARHGDIB ARPC1B ARPC5 ASPN ATF4 ATP13A3 ATP1B3 AXL BAG1 BAZ1A BGN BST2 BTG2 BTG3 C1QBP C3 CADM1 CALU CAPZB CAV1 CAV2 CCDC47 CCDC80 CCT2 CCT3 CCT5 CCT6A CCT8 CD151 CD248 CD44 CD74 CD9 CDH11 CDH19 CERCAM CFD CFH CHCHD10 CHIC2 CHL1 CHMP4B CHPF CLEC11A CLEC2B CLIC4 CLMP CLU CMSS1 CNN2 COL10A1 COL12A1 COL14A1 COL18A1 COL4A1 COL4A2 COL5A1 COL5A2 COL8A1 COMT COPS8 COX4I2 COXFA4L2 CPQ CREM CRIP1 CRIP2 CRYAB CSRP1 CSRP2 CTHRC1 CTSB CTSC CTSF CTSK CXCL1 CXCL12 CXCL14 CXCL2 CXCL3 CXCL8 CYB5A CYBRD1 CYCS CYGB CYP1B1 DCAF13 DDX18 DDX21 DDX39A DPT DST DYNLRB1 EBNA1BP2 EDIL3 EDNRB EFEMP1 EHD2 EIF1AX EIF2S1 EIF2S2 EIF3A EIF3I EIF3J EIF4E EIF5A EIF5B EIF6 ELN EMILIN1 ENO1 EPAS1 EPB41L2 EPS8 ERCC1 ERRFI1 ETF1 EZR F3 FAP FBL FBLN1 FBLN2 FBLN5 FBN1 FCGRT FGFR1 FILIP1L FLNA FOSL1 FRZB FXYD1 G3BP1 GAS7 GCLM GFRA3 GJA4 GLRX3 GNL3 GPATCH4 GPM6B GPNMB GPR155 GPX3 GRPEL1 GSPT1 GSTO1 GTPBP4 H1-10 HES4 HIGD1B HMGA1 HMOX1 HNRNPAB HNRNPM HSPA9 HTRA1 IFI6 IGF1 IGFBP5 IGFBP6 IL1R1 IL6 ILF2 IMP4 INHBA ISG15 ISLR ITGA1 ITM2A JAG1 KDM6B KLF2 KLF4 KPNB1 LAMA4 LBH LGALS3BP LGI4 LMOD1 LOX LOXL1 LPP LRP1 LRRC59 LRRFIP1 LSP1 LTBP4 LY6E MAL MAP1B MAP4 MAP4K4 MARCKS MATN2 MCAM MDK MEDAG MEF2C METAP2 MFAP2 MFAP4 MMP14 MMP2 MMP3 MPZ MRC2 MRPL32 MRTO4 MT1A MT1E MT1M MT1X MTHFD2 MXRA5 MXRA8 MYH11 MYH9 MYLK MYO1B MYOT NAA20 NDRG2 NDUFB7 NFIA NFKB1 NICOL1 NIFK NME1 NOP16 NOP56 NOTCH3 NPC2 NR2F2 NR4A2 NRN1 NRXN1 NUDC NUDT4 OAZ2 OGN OLFML3 OSTC P4HB PA2G4 PALLD PCOLCE PDCD5 PDGFRA PDGFRB PDGFRL PDK4 PDLIM1 PDLIM2 PDLIM4 PDLIM7 PDPN PEA15 PFDN2 PGAM1 PGRMC1 PHLDA1 PHLDA2 PIM3 PLAC9 PLAT PLD3 PLEKHB1 PLIN2 PLN PLOD2 PLP1 PLTP PLXDC1 PLXDC2 PMEPA1 PNO1 PNPLA8 PNRC2 PODN POLR2F POSTN PPA1 PPIC PPP1R12A PPP1R14A PRELID1 PRELP PRKAR1A PRMT1 PRPF38B PRRX1 PRSS23 PSMA3 PSMB7 PSMC1 PSMC4 PSMD11 PSMD2 PSMD7 PSMD8 PTGS2 PTK2 PTPN1 RAB21 RAB31 RAB7A RANBP1 RAP1B RBM8A RBP1 RCAN1 RCN3 RDX REL RELB RGS16 RGS5 RHEB RNF149 RNPS1 ROCK1 RPF2 RPL7L1 RSL1D1 RSL24D1 S100A13 S100A16 S100B SAMHD1 SCCPDH SCN7A SCPEP1 SEMA3B SERPINE1 SERPINE2 SERPINH1 SET SFRP1 SFRP2 SFRP4 SH3BGRL SLC25A5 SLC39A14 SLC3A2 SLIRP SLIT3 SNRPB SNRPD1 SNRPE SNRPG SNU13 SOD3 SORBS2 SPHK1 SPON2 SPP1 SPRY1 SPTBN1 SRGAP1 SRGN SRM SRP19 SRPX STOM STRAP SULF1 SYPL1 TAGLN TBCB TBX2 TGFB1I1 TGIF1 THAP2 THBS2 THY1 TIMM17A TIMP2 TINAGL1 TLN1 TMEM165 TMEM176A TMEM176B TNFAIP3 TNFAIP6 TNFRSF12A TNXB TOMM40 TOP1 TPPP3 TSC22D1 TSPAN4 TSPO TUBA1C TXNIP TXNRD1 TYMP UACA UBE2N UFM1 UQCRFS1 VCAN VCP VEGFA WDR43 WTAP ZNF593
Column: 41392_2026_2965_MOESM5_ESM.xlsx-Signature_matrix-Unnamed_0

Genes (15): ANGPT1 ANGPT2 CDH5 CXCL5 CXCL8 CXCR2 FLT1 KDR PDGFC PGF TEK VEGFA VEGFB VEGFC VWF
Column: 41392_2026_2965_MOESM6_ESM.xlsx-Fges-Angiogenesis

Genes (10): CDH5 CLEC14A ENG FLT1 KDR MMRN1 MMRN2 NOS3 VCAM1 VWF
Column: 41392_2026_2965_MOESM6_ESM.xlsx-Fges-Endothelium

Genes (19): ACTA2 CD248 COL1A1 COL1A2 COL5A1 COL6A1 COL6A2 COL6A3 CXCL12 FAP FBLN1 FGF2 LRP1 LUM MFAP5 MMP2 MMP3 PDGFRA PDGFRB
Column: 41392_2026_2965_MOESM6_ESM.xlsx-Fges-Cancer-associated_fibroblasts

Genes (15): COL11A1 COL1A1 COL1A2 COL3A1 COL4A1 COL5A1 ELN FN1 LAMA3 LAMB3 LAMC2 LGALS7 LGALS9 TNC VTN
Column: 41392_2026_2965_MOESM6_ESM.xlsx-Fges-Matrix

Genes (12): ADAMTS4 ADAMTS5 CA9 LOX MMP1 MMP11 MMP12 MMP2 MMP3 MMP7 MMP9 PLOD2
Column: 41392_2026_2965_MOESM6_ESM.xlsx-Fges-Matrix_remodeling

Genes (7): IL10 IL22 IL6 MIF TGFB1 TGFB2 TGFB3
Column: 41392_2026_2965_MOESM6_ESM.xlsx-Fges-Protumor_cytokines

Genes (10): CD177 CTSG CXCR1 CXCR2 ELANE FCGR3B FFAR2 MPO PGLYRP1 PRTN3
Column: 41392_2026_2965_MOESM6_ESM.xlsx-Fges-Neutrophil_signature

Genes (9): CCL11 CCR3 CXCL1 CXCL2 CXCL5 CXCL8 CXCR1 CXCR2 KITLG
Column: 41392_2026_2965_MOESM6_ESM.xlsx-Fges-Granulocyte_traffic

Genes (9): CD163 CD68 CSF1R IL10 IL4I1 MRC1 MSR1 SIGLEC1 SPP1
Column: 41392_2026_2965_MOESM6_ESM.xlsx-Fges-Tumor-associated_Macrophages

Genes (8): CCL2 CCL7 CCL8 CCR2 CSF1 CSF1R XCL1 XCR1
Column: 41392_2026_2965_MOESM6_ESM.xlsx-Fges-Macrophage_and_DC_traffic

Genes (15): CCL15 CCL26 CSF1 CSF1R CSF2 CSF2RA CSF3 CSF3R CXCL12 CXCL5 CXCL8 CXCR2 CXCR4 IL6 IL6R
Column: 41392_2026_2965_MOESM6_ESM.xlsx-Fges-Myeloid_cells_traffic

Genes (7): ARG1 CYBB IDO1 IL10 IL4I1 IL6 PTGS2
Column: 41392_2026_2965_MOESM6_ESM.xlsx-Fges-Immune_Suppression_by_Myeloid_Cells

Genes (6): CCR4 GATA3 IL10 IL13 IL4 IL5
Column: 41392_2026_2965_MOESM6_ESM.xlsx-Fges-Th2_signature

Genes (7): CCL1 CCL17 CCL22 CCL28 CCR10 CCR4 CCR8
Column: 41392_2026_2965_MOESM6_ESM.xlsx-Fges-Treg_and_Th2_traffic

Genes (7): CCR8 CTLA4 FOXP3 IKZF2 IKZF4 IL10 TNFRSF18
Column: 41392_2026_2965_MOESM6_ESM.xlsx-Fges-Treg

Genes (9): CMKLR1 IL12A IL12B IL1B IL23A IRF5 NOS2 SOCS3 TNF
Column: 41392_2026_2965_MOESM6_ESM.xlsx-Fges-M1_signature

Genes (9): CIITA HLA-DMA HLA-DMB HLA-DPA1 HLA-DPB1 HLA-DQA1 HLA-DQB1 HLA-DRA HLA-DRB1
Column: 41392_2026_2965_MOESM6_ESM.xlsx-Fges-MHCII

Genes (6): CCL3 IFNA2 IFNB1 IL21 TNF TNFSF10
Column: 41392_2026_2965_MOESM6_ESM.xlsx-Fges-Antitumor_cytokines

Genes (14): CD27 CD28 CD40 CD40LG CD70 CD80 CD83 CD86 ICOS ICOSLG TNFRSF4 TNFRSF9 TNFSF4 TNFSF9
Column: 41392_2026_2965_MOESM6_ESM.xlsx-Fges-Co-activation_molecules

Genes (13): BLK CD19 CD22 CD79A CD79B CR2 FCRL5 MS4A1 PAX5 STAP1 TNFRSF13B TNFRSF13C TNFRSF17
Column: 41392_2026_2965_MOESM6_ESM.xlsx-Fges-B_cells

Genes (17): CD160 CD226 CD244 EOMES FGFBP2 GNLY GZMB GZMH IFNG KIR2DL4 KLRC2 KLRF1 KLRK1 NCR1 NCR3 NKG7 SH2D1B
Column: 41392_2026_2965_MOESM6_ESM.xlsx-Fges-NK_cells

Genes (9): BTLA CD274 CTLA4 HAVCR2 LAG3 PDCD1 PDCD1LG2 TIGIT VSIR
Column: 41392_2026_2965_MOESM6_ESM.xlsx-Fges-Checkpoint_molecules

Genes (12): CD8A CD8B EOMES FASLG GNLY GZMA GZMB GZMK IFNG PRF1 TBX21 ZAP70
Column: 41392_2026_2965_MOESM6_ESM.xlsx-Fges-Effector_cells

Genes (8): CD28 CD3D CD3E CD3G CD5 ITK TBX21 TRAT1
Column: 41392_2026_2965_MOESM6_ESM.xlsx-Fges-T_cells

Genes (7): CD40LG IFNG IL12RB2 IL2 IL21 STAT4 TBX21
Column: 41392_2026_2965_MOESM6_ESM.xlsx-Fges-Th1_signature

Genes (9): CCL3 CCL4 CCL5 CX3CL1 CX3CR1 CXCL10 CXCL11 CXCL9 CXCR3
Column: 41392_2026_2965_MOESM6_ESM.xlsx-Fges-Effector_cell_traffic

Genes (7): B2M HLA-A HLA-B HLA-C TAP1 TAP2 TAPBP
Column: 41392_2026_2965_MOESM6_ESM.xlsx-Fges-MHCI

Genes (7): CDH2 SNAI1 SNAI2 TWIST1 TWIST2 ZEB1 ZEB2
Column: 41392_2026_2965_MOESM6_ESM.xlsx-Fges-EMT_signature

Genes (15): AURKA AURKB BUB1 CCNB1 CCND1 CCNE1 CDK2 CETN3 E2F1 ESCO2 MCM2 MCM6 MKI67 MYBL2 PLK1
Column: 41392_2026_2965_MOESM6_ESM.xlsx-Fges-Tumor_proliferation_rate

Genes (42): ADAR BST2 CAMK2A EGR1 GBP1 GBP2 HLA-B HLA-C HLA-DPB1 HLA-DQA1 HLA-DQA2 HLA-DQB1 HLA-DRA HLA-DRB1 HLA-DRB5 HLA-E HLA-F HLA-G IFI27 IFI30 IFI35 IFI6 IRF1 IRF6 IRF7 IRF8 ISG15 ISG20 MX1 NMI OAS1 OAS2 OASL PSMB8 RNASEL SAMHD1 SP100 TRAF3 TRIM21 TRIM22 VCAM1 XAF1
Column: 41392_2026_2965_MOESM8_ESM.xlsx-Signature_geneset-IFNG_response

Genes (80): ADAM9 ARHGAP1 ARHGDIA BSG CD44 CD59 CDH6 COL16A1 COL1A2 COL3A1 COL6A1 COL6A3 COL8A1 CTNNA1 CTNNB1 DSP DVL1 DVL3 EFNA5 EPHA2 EPHB2 EPHB3 EPHB4 FGD1 FN1 HSPG2 ICAM1 IGF2R IGFBP2 IGFBP3 IGFBP4 IGFBP5 ITGA3 ITGA4 ITGA5 ITGB2 ITGB3 ITGB5 ITGB8 JUP LAMA4 LAMB1 LRP1 LRRC17 MARCKSL1 MMP1 MMP11 MMP14 MMP17 MMP19 MMP2 MMP3 MTA1 NEO1 NID1 NOTCH2 PAK1 PAK2 PLAT PXN RAC1 RHOA RHOB RHOG RHOQ RND3 SEMA3F SERPINE1 SMO SPARC TCF7L2 THBS1 THBS2 TIMP1 TNC TNFRSF1A VCAN WNT2B WNT8B ZYX
Column: 41392_2026_2965_MOESM8_ESM.xlsx-Signature_geneset-TGFB_response

Paper: PMC13680625
